Gene lists read by software from the paper's tables and supplementary files (Rummagene). Names were converted to human gene symbols, whatever the organism studied; row order is not kept.

Genes (765): IL1R2, CD63, S100A7, IL23A, CD7, EGR2, MX1, MAVS, EGR1, ZNF346, CARD11, IGLL1, HLA-DRB4, IL2RA, TNFRSF17, BATF, CASP1, DUSP6, SMPD3, TNFRSF9, MYD88, IRAK4, IL2RB, CD3E, TNFAIP3, VCAM1, TGFB1, NFKB2, NFATC2, IL17RB, XCR1, LILRB2, IFI27, TBX21, PTGS2, PECAM1, IFNA2, CTSG, TLR5, CTSW, TNFRSF1B, C8G, CKLF, IL13RA1, CCL7, HSD11B1, MAPK3, CDH5, LTA, MASP1, KIR3DL2, IFNA17, MAGEA12, NCF4, TREM2, IL18, LTB, FCF1, CCL27, ZC3H14, CDKN1A, CCR7, S100A12, EWSR1, SPANXB1, IL16, TNFRSF14, CD276, TICAM1, CCL18, TLR2, DPP4, ICAM4, SBNO2, SOCS1, LCN2, FLT3LG, CHUK, TNFSF8, MAP2K2, CREB5, PRG2, SELPLG, TNF, PIN1, CCR2, C1QBP, IRF4, ICOSLG, ITGA4, PSMB8, IDO1, LTBR, IL22RA2, TBK1, CD79A, IFNA7, CD1D, HLA-B, FCGR2A, RELA, C2, IL1RAP, STAT1, HAVCR2, TLR4, IL5, IFI16, C8A, IL18R1, HLA-DRA, TUBB, TREM1, HPRT1, LILRA5, FLT3, IFITM2, IL1RAPL2, KIT, LILRB3, CX3CL1, CCL20, IL7R, PTGDR2, CNOT10, NFKB1, FCER1A, ZNF143, TLR6, AKT3, JAM3, CD163, LILRA4, CD28, CD4, IL17B, SPN, TLR9, FOXP3, POLR1G, ENTPD1, SMAD3, SH2D1A, ITGA2B, USP39, CD74, MAPK8, TOLLIP, PRPF38A, CEACAM1, ULBP2, IL24, MEF2C, CD84, IRF2, IL4R, CCR4, SLC11A1, SELE, IL18RAP, IRF5, EP300, IL3RA, HMGB1, CFB, MAPK14, HLA-DOB, CXCL9, C1S, CD40, PIK3CD, C1R, IL11, MAGEB2, CAMP, RRAD, TAB1, ITGB4, RUNX3, BCL2L1, CMA1, CXCL14, SLAMF1, TNFRSF4, CDH1, PLAU, NOS2, LY9, CLEC5A, BIRC5, TNFSF10, INPP5D, CR2, A2M, CDK1, ISG20, HCK, IL17F, CD86, CCRL2, CXCL3, NLRP3, CCL26, CD24, HLA-DQB1, CMKLR1, SLAMF6, CD274, CD59, IRAK2, LGALS3, MAF, GAGE1, JAK3, AXL, ITGAE, IKBKE, ATG5, STAT4, CSF3R, IFI35, NT5E, ZNF205, MAGEA3, TLK2, CCL3, CLEC7A, CXCL6, HLA-DPA1, LILRB1, PPBP, IFNAR1, REL, CCL24, CD244, CCL28, CD9, CD96, LAG3, DDX43, CXCL11, MICB, IL33R, DNAJC14, CD8A, KIR3DL3, IL17RA, KLRD1, NRP1, EOMES, EPCAM, IFNB1, IL36R, CSF1R, ZKSCAN5, BST2, IGF1R, TBP, TNFRSF10B, NUBP1, CD47, CXCL8, CD46, ITK, PNMA1, USP9Y, GZMK, PMCH, TNFRSF13C, SLAMF7, CD83, IL34, ECSIT, CR1, CXCL16, CEACAM8, MICA, CD22, PSMB7, CCL13, ARG2, IL12RB1, LTF, CCR3, SYK, IFNL2, MPPED1, RORC, C5, TFE3, IKBKG, IFNL1, TNFRSF11A, LTK, TLR10, CASP10, TXK, PLA2G1B, ANP32B, IL1RN, SIGIRR, ERCC3, CD247, TLR1, IGF2R, CD1E, CXCL5, NLRC5, LCP1, CCL3L1, PBK, MSR1, CD58, IL11RA, BAGE, DOCK9, CD209, IFIT1, IL25, CD1C, MAP2K1, SERPINB2, IFNG, IL4, CHIT1, CXCR6, CD14, BCL6, BLNK, CYBB, ICOS, MRPS5, IL12A, STAT6, C1QB, CD207, IL13, PASD1, ITGAL, BCL2, DDX50, CD55, PRKCE, RIPK2, AGK, KLRK1, CYLD, IL1A, TNFSF14, TNFSF12, OSM, PSEN1, TLR7, CD27, CREB1, CD160, FCER2, F12, CD80, CD34, FPR2, CXCR1, ITGB2, MS4A1, AIRE, BMI1, TMEFF2, IRAK1, RAG1, PDCD1, MS4A2, ITGAM, CCL23, IFNAR2, CNOT4, KLRF1, CD81, MAP3K1, NOTCH1, HLA-DRB3, C4B, PRKCD, IL22RA1, BLK, IL21, TNFRSF13B, CD200, CCL25, ATF2, MAPK1, CASP8, CLEC6A, PLAUR, ENG, CCL17, IL1B, CCL19, SEMG1, MASP2, ITGB3, HLA-DPB1, CD164, CXCL2, XCL2, CCND3, VEGFA, NOD1, FN1, TGFB2, CD36, CD33, PYCARD, EBI3, GZMH, NOL7, STAT3, CXCL1, TFEB, FAS, DHX16, MCAM, MST1R, MERTK, KIR3DL1, RPS6, GNLY, CD38, TRIM39, LCK, PSMD7, PRM1, ITGB1, TNFSF13B, NEFL, CEACAM6, C9, IRF1, HLA-DMB, SELL, NFATC4, POLR2A, TAP1, KLRB1, SAA1, MAPKAPK2, CCL15, HLA-DMA, CYFIP2, CASP3, ICAM2, IL13RA2, GZMB, C3AR1, CSF1, IL6R, MAP3K5, CD180, IL6, NCAM1, BTK, CXCR2, MAP4K2, NFATC1, ADORA2A, TNFSF13, RELB, CD2, S100A8, LYN, KLRG1, ICAM3, ROPN1, IL6ST, MAGEC2, CSF2RB, FEZ1, BTLA, TNFRSF8, TMUB2, CCL4, SH2D1B, PSMB9, CTAGE1, TAP2, ARG1, CCL2, OAS3, TAL1, PPIA, CD1A, TPTE, G6PD, COG7, CEBPB, ISG15, CD19, CLEC4C, CTLA4, MEFV, IL2RG, STAT2, SSX1, GZMM, NFATC3, CLU, SERPING1, C3, CSF3, APOE, IL3, PRAME, CREBBP, FCGR3A, IL12B, SF3A3, CLEC4A, ADA, LAMP3, CTAG1B, PDGFRB, ABCB1, IFNA8, FCER1G, THY1, ITGA2, POU2AF1, IL19, C8B, MARCO, ATG12, DMBT1, SPACA3, APP, CRP, CTCFL, THBS1, MIF, LAMP1, CXCL12, IFNA1, RUNX1, F2RL1, SDHA, PVR, TAPBP, MR1, LRP1, MME, ANXA1, ABCF1, IRGM, ALCAM, BCL10, ICAM1, LAIR2, JAK2, ATG10, CD53, CFI, IL15RA, TFRC, SYCP1, CCL5, ATF1, COLEC12, CXCR3, C4BPA, LIF, NCR1, IL17A, ITCH, CCR6, TNFSF18, CD44, CXCL10, ST6GAL1, PPARG, GZMA, IFITM1, ATG16L1, MFGE8, RORA, IKBKB, ITGA5, ATG7, ELANE, FCGR1A, DEFB1, SSX4, TNFRSF1A, TICAM2, CTSH, C1QA, TNFRSF18, TYK2, BST1, CCL8, EIF2B4, NUP107, F13A1, REPS1, STAT5B, CD5, TRAF3, HAMP, MAP2K4, HLA-E, HLA-A, HRAS, LILRA1, TXNIP, IL10RA, IL1R1, IL15, TNFSF15, AMBP, FUT5, ALAS1, CCL21, RIGI, CCL16, TARP, SAP130, TANK, PSEN2, MTMR14, FADD, CT45A1, AMMECR1L, HDAC3, TTK, DUSP4, ITGA6, FOS, CX3CR1, COL3A1, CCL22, ABL1, PTPRC, TIGIT, VEGFC, LAMP2, PLA2G6, IFIH1, TRAF6, KLRC1, TPSAB1, SYT17, CD79B, IL26, CD37, S100B, SPA17, THBD, NFKBIA, PSMB10, EDC3, IFNGR1, ITGAX, CD3D, MBL2, AICDA, CD6, SPINK5, IL12RB2, TNFRSF11B, FUT7, IL32, GPATCH3, CD40LG, PIK3CG, POU2F2, SPO11, CD68, CCL11, PDGFC, GTF3C1, CXCL13, LBP, IL10, IL5RA, IRF3, MUC1, LRRN3, TRAF2, IRF7, TNFSF11, SIGLEC1, CD70, PRF1, IRF8, CD99, LY86, C7, IL2, KLRC2, IL7, HLA-DQA1, ELK1, CXCR4, CSF2, CARD9, CD48, TNFRSF12A, TLR8, CCR9, CCL1, HLA-C, HLA-G, FOXJ1, TP53, ATM, IL27, BAX, GUSB, CCR1, C6, IL23R, MAGEC1, TNFSF4, CTSS, NOD2, TCF7, MAGEA1, CFD, CFP, CTSL, MRC1, MAGEA4, IL9, JAK1, LY96, YTHDF2, CD8B, BID, IL21R, ILF3, GATA3, TIRAP, IFIT2, MAPK11, UBC, TNFRSF10C, SPP1, SH2B2, TLR3, FCGR2B, ETS1, PDCD1LG2, MAP3K7, ITGA1, CD3G, IL22, CXCR5, GPI, CCR5, FYN, PAX5, CD1B, ZAP70, MNX1, SMAD2, CCL14, JAML, CC2D1B
Column: can-22-0363_table_s4_suppst4.xlsx-gls-GeneID
Caption: Click here for additional data file

Paper: PMC9478533
